Paper: PMC6607438
Source: Rummagene, which extracts columns of genes from supplementary tables. Genes are given as human symbols even where the study used another organism, and not in the table's order.

Column: v1.xml-TABLE_I-Gene_symbol
Genes (20): AKAP12, APBB3, BMP6, CALML3, CASP14, CD14, CYP24A1, DHRS9, FAM20C, ID1, ID2, IL33R, ITGB3, MALL, PDE2A, SEMA3B, SEMA6D, SLC1A1, THBD, TREM1

Column: v1.xml-TABLE_II-Gene_symbol
Genes (19): ABCG1, AGR2, APOD, BIRC3, F2RL2, FOSB, GLUL, KDR, LAPTM5, PLAU, REPS2, RGS2, S100A8, SCNN1G, SERPINB2, SLC7A2, SLITRK6, SPRR1B, TRIM29

Column: v1.xml-TABLE_IV-Gene_symbol
Genes (12): CAMP, CD14, CD274, CSF1, CXCL8, IL1B, IL33, IL33R, MALL, SEMA6D, TLR4, TREM1

Column: v1.xml-TABLE_V-Gene_symbol
Genes (10): BIRC3, G6PD, GLUL, HIF1A, IDH2, IGFBP3, ITGB3, KDR, PGD, SLC1A1

Column: v1.xml-TABLE_VI-Gene_symbol
Genes (20): AREG, ARHGEF6, CAMP, CLMN, CP, CYP1A1, CYP24A1, DCLK1, FSTL4, IGFBP3, IGFBP5, ITGA2, ITPR1, KLK6, MERTK, PGM2L1, PRKG2, TIMP3, TRANK1, TRPV6

Column: v1.xml-TABLE_VII-Gene_symbol
Genes (20): ANKRD30B, ANXA1, CAV1, CCN2, CLDN1, COL12A1, EGLN3, EHF, IL1R1, KCNJ8, KLF6, LUZP2, PMP22, RAB27B, RGS2, RNF144B, SLC25A30, SON, TSPAN12, UGT2B7

Column: v1.xml-TABLE_IX-Unnamed_0
Genes (19): AKR1C3, ARHGEF28, BHLHE40, CAMP, CCN2, CD274, CLMN, CYP24A1, G6PD, IGFBP3, KLF6, P2RY2, RGS2, RNF144B, SERPINB1, SLC4A7, TIMP3, TRPV6, VLDLR
